Gene lists read by software from the paper's tables and supplementary files (Rummagene). Names were converted to human gene symbols, whatever the organism studied; row order is not kept.

Genes (7): C1QC, CD53, CTSS, FCER1G, ITGB2, PLEK, TYROBP
Column: fgene-12-620740.nxml--Gene_symbol
Caption: and downregulated genes were enriched in seven pathways, as shown in Supplementary Tables 3, **4**  Chemicals associated with obesity and weight gainCD53FCER1GTYROBPCTSSC1QCITGB2PLEK

Paper: PMC8175074
